Paper: PMC10352603 (part 2 of 2)
Gene lists read by software from the paper's tables and supplementary files (Rummagene). Names were converted to human gene symbols, whatever the organism studied; row order is not kept.

Column: CTM2-13-e1335-s004.xlsx-GSE100824-GENE_SYMBOL
Caption: Supporting information. Table S1 The DEGs were identified between groups of high and low expression of PD‐L1  Click here for additional data file
Genes (992): KIAA0408, CD274, VASH2, SH2B2, ID3, ZBTB12, MB21D2, TMEM98, S1PR5, DAW1, GRPR, ACTA1, TRPM2, APOBEC3H, KCNS3, DISC1, CYP1A1, PDSS2, MBP, AKR1C1, PGBD5, TARS3, ARHGAP25, PCP4, TRHR, HDC, MS4A18, MIA, SNN, STYK1, NT5E, CORO2A, ISM1, KLHL41, ANKRD35, CALB2, CATSPERZ, FBXO15, CXorf49B, HYAL1, MOK, SETBP1, SLC30A2, CYS1, ACP1, FRY, KLK6, ARL6IP1, SMPD3, CABLES1, GREB1L, FLYWCH1, C1orf54, CLIP3, S100A7, DIO2, CEBPE, DDIT4, STAC, LCK, PTGER2, MMP3, PDE4DIP, RETN, SBSN, H2AB3, RNF216, DDR1, FBXL7, CA13, ALOXE3, NPR1, ATP2A1, RENBP, RXRG, DIP2C, ENPP4, PAGE2B, CXADR, MISP, PLAAT4, AKAP4, TFF3, AKR1C3, VSTM2L, ANKRD63, ADPRH, ZNF575, MYO5B, SAA4, BACH2, NAA60, MAGEA11, LIG4, TCF7, MVB12B, SULT1C2, ABCC2, ADGRF5, VAX1, SAA2, VAV1, AKAP12, LPAR1, MEIS3, NANOS2, KRTAP3-1, ACSM3, BTBD19, PRM1, NUDT14, HVCN1, KLRC4, DYNLRB2, LRRC3, VPS37D, KLHDC9, TNFAIP3, CD33, CACNA1A, PJVK, RASGRP1, PAEP, SYT1, FGGY, KRTAP4-1, COL24A1, MSMP, ACVR1C, TMEM200C, FMNL1, KCNA3, RGS16, TFAP2A, EBLN1, GBP2, ACVRL1, LY6K, PID1, EEIG2, CES1, IQCN, CAGE1, SEC14L3, MTR, MYH1, RIMKLB, STEAP2, ATMIN, TRIM7, TRIOBP, OGDHL, CLYBL, DEFB1, PKLR, CSF2RB, GPA33, STC2, KRT81, TPR, MAP3K7CL, ZNF165, AFP, ANO2, DNAJB9, LRRIQ4, RASEF, TFDP3, RTP4, CCDC146, IGLL1, FRMD3, GYS2, COL6A1, SOBP, AEBP1, SHISAL2A, PHLDB2, ELF3, NRN1, PLCZ1, KCNG1, FAM25A, MMAB, VSTM1, CXCL3, PDE7B, PTPRB, C1R, LYPD6B, POFUT1, MRAS, VEGFD, GMFG, SMPX, TTPA, SETD6, KCNJ18, PLA2G2D, LSMEM2, CLDN3, MKRN3, PML, MMP23B, ANGPTL2, BTBD8, THPO, RUBCN, WNT10A, XIRP2, KCNAB3, CTLA4, ARHGAP44, FIGNL2, GAL, ITGB4, L1CAM, FHL2, SLC4A9, PEX11G, ST3GAL1, RNF152, DDAH1, JUP, ADGRG4, CCL3, NCR3LG1, LFNG, NAT16, NKD1, GRHL3, CFHR3, EFNB1, EFNB3, BAHCC1, DOCK2, CYFIP2, ADGRE2, NUMB, SLC35D1, PECAM1, PDZD2, PHEX, HENMT1, PHF20L1, PELI2, ALPL, ARMH4, VIPR1, MAP7D3, HSPB8, CALHM3, INHBA, ITGAX, PCSK5, CPT1A, ST8SIA4, TRANK1, DYNC2LI1, ZNF608, SEMA7A, PALM, BEST1, ARL17A, INSL4, DEFB103B, SYT16, FAM133A, AGRP, PLIN4, BTN3A1, SERPINA1, LHFPL7, OSBPL5, CDK18, MS4A4A, SYT17, TMEM229B, PI3, ADAM8, GCNT4, NKX2-8, PRG2, MZB1, CROCC, CLEC11A, LARGE1, PARVB, NMNAT3, MYBPHL, ERC2, WDR31, RNF212, BRPF3, CD24, ARHGAP9, POU2F2, TEC, CLEC3B, ADGRG2, IFI44L, TGFBI, ANXA10, SPRY1, KCNN3, GLIS1, ABCC3, TOGARAM2, TNFRSF9, FAM174B, CAMSAP3, SLC6A13, RGPD1, KRTAP5-5, NUDT7, PRSS12, SULT1A2, LSR, S100A3, GRP, APOL3, LEFTY1, RERGL, ZKSCAN7, NLRP10, HHIPL1, PTCD2, GRIK4, KCNA6, CPA4, NRCAM, LACC1, DRD5, ADAMTS6, MTCL3, ARFGEF3, PNRC1, SIX3, NTN4, KHDRBS3, PSG8, TAGLN, HIPK4, FSTL3, TPPP, DNAJB2, IGF2, SAMD5, FERMT1, GRIA3, B3GNT4, TRIM63, ESPN, FXYD3, PTGFR, TRPC4, CCL27, ROBO1, FRK, ZCCHC7, CSF3, CA9, SPANXN5, LRIG2, KBTBD11, POU3F2, SPTLC3, PPFIA2, DPYD, LHPP, CTSV, KRT83, QPRT, BFSP1, NOCT, SDR42E1, ACOX2, B3GALT2, ADAMTS9, SGCA, PRSS8, TOP2A, TAPBPL, RGMB, HDAC9, PON3, EOMES, PLA2G4A, GPX2, CCL2, SLC4A4, MILR1, ALPK3, SLITRK4, MID1, RPS6KA2, C8orf34, MGAT4A, SH3BGRL2, PRODH, FAM110B, CEP68, DDO, CD28, FBXW10B, RRM2, EPSTI1, OPN3, DNER, FLG, AQP1, MAEL, AKAP5, CCNB3, RFPL4A, SORBS2, ACTG2, AFG2B, HS3ST3B1, AOPEP, PRRT2, EFNA5, COL4A6, HHIP, LTB, PLEKHS1, GNG13, ACACA, RGS9BP, KCNQ5, EFCAB5, TSPAN12, DMKN, SPANXB1, CSF1R, FBLN5, CCT6B, ADTRP, MAFB, ABCG4, TMC8, ESRRG, GSTM2, IQCH, FEZ2, MAST4, ALDOC, FRAS1, RNF213, SERPINC1, TENT5C, PRKACB, KYNU, OR1A2, SLC26A1, CCDC144A, RMI2, FGD3, OLFML2A, HS1BP3, HMGN5, PDZD7, FAM81A, GPSM1, PKIA, EDNRA, TSPAN16, OR10G8, NECTIN1, NCF1, APOC4, TENT5A, PTGS2, SLIT3, MYH11, SSR1, CST2, KCNN4, MAGEA9, BLZF1, TEX101, LIMD2, GFRA3, SPMIP4, BTN2A2, ATP6V1B1, KRTAP4-9, UNC5A, AZU1, CST1, CLEC2D, EPB41L4A, HSPA1A, TMTC1, IGFN1, IGF2BP1, SEPSECS, XDH, FZD8, SCT, CDK20, COL12A1, KATNIP, RTP3, ERP27, XAGE2, RPS20, SLC1A3, ZFP3, S1PR3, SPOCD1, ARHGEF6, EME2, ZCCHC24, RBPMS, HLA-B, SLC14A1, ITGA10, SAMD9L, RSPH14, PROM2, CYP1B1, MAOA, CCDC74B, RASGRF1, PDZD4, SPOCK1, PLCB2, WWOX, PLCB4, F7, TNS1, ENGASE, TMEM266, SMAD9, NR4A3, SERPINA9, TCHH, ANKRD26, ADGRV1, ARSD, OR2F2, SEMA3G, PIK3IP1, HCN3, CSPG4, A1BG, ACSM6, KIRREL3, MDFI, CELSR2, S100A4, TRAF4, GLP2R, BSN, RNF223, FGFBP1, SLC16A1, TERT, MLLT6, GCG, OVGP1, HCN4, MEGF9, SATB1, PGM5, C11orf65, TMEM59L, GKN1, BAIAP2L2, SLC6A6, SPINK1, NOXO1, CABP4, ST6GALNAC5, C1QL1, LRRC2, CCL5, CIROZ, ADGRL2, SERPINB7, SPANXA1, MTUS1, TOX, KRTAP4-8, ESRRB, BEST3, CAPN3, MFAP3L, COL15A1, PLA2G2C, RGS18, CADM1, WNT7B, FGD4, RBM44, FBXL20, GATA4, ADORA2A, HEMGN, BNC1, SPDYE3, ABCB5, PPEF1, SOX30, MMP9, AIM2, LGALS12, RCSD1, ADAMTS4, SSTR2, PRRT4, FBXW10, NR5A2, EMB, C6orf15, DQX1, TREM1, KRT7, TRPM3, VCX2, FTCD, EMCN, FTCDNL1, SCD5, ANKRD1, FCMR, DYNC1I1, CELF2, SACK1A, GALNT5, POU5F1, NCF4, SMAD6, MPZL3, CTSC, PIGZ, INSYN2B, ITLN1, RASA4, CLTRN, PTPRR, PYHIN1, PLEKHA4, FAM117A, SYBU, ITIH3, ARID3A, SCN5A, GPR68, AKNAD1, GSAP, GFOD1, ESM1, SCN4B, HLA-DMA, CMA1, MTHFD2L, XK, GJB3, KLF9, WDR38, GGT6, RPRD1A, HK2, SLC26A7, NTRK3, OR1J1, ZMAT1, MEGF10, FLT3LG, CHMP4C, MITF, SLITRK6, FITM1, ALAS2, FGF1, MSLN, JAKMIP3, OAZ3, IL1R1, MATN3, PAPLN, KCNQ3, TRPV1, SLC18B1, GPR143, LSM3, SPMIP6, FLI1, CRACDL, MUC2, SRRM3, SAA1, ASGR2, EFNA2, SHISA2, RPL37, SOD3, ETV1, DENND1C, CCDC157, FHIT, SALL4, TMCO2, CDH7, IFITM1, STK31, HSH2D, CYTH4, CNTNAP3, SERPINB8, EPHB4, MROH1, P2RY1, SCARA3, CCDC3, IL24, VCAN, GPR17, AQP3, SPAG16, IL38, CFP, FA2H, PGCKA1, LRRC8C, PAK6, GPM6A, CFAP299, KLHL31, SOFU1, LAMC3, ZFP28, ADAM22, JAG2, ACSM1, FGF5, CTSW, OAS1, TRIB2, FAM20C, LAMA1, IL6ST, LYPD1, DNAAF11, FOXA1, UBE2L6, GPR162, RNF125, SUSD3, LGALSL, COX6B2, LRRC39, EFR3B, CFH, PRICKLE2, UBA7, HOXD1, AQP9, CDH15, TRIM4, RBMS3, SZT2, TMEM182, MCM9, HSD17B2, BMPER, SIRT5, OAS2, GFRA1, CCL3L3, MYO15B, LRP1, AFF3, DBP, CD8A, ANOS1, SLC10A1, AVPR2, CPAMD8, ASB2, AREG, ZNF479, CHRND, PLAAT1, STAT4, EPS8L1, CA11, CFAP44, MMP1, OR2T27, CYP2S1, SIGLEC12, PRKCH, CCDC13, ZNF521, CDH11, IGFBP2, ZCCHC18, ZNF519, GUCY1B1, TNFRSF11B, TBC1D3G, COL9A3, STPG4, PPP1R14C, RERG, GAREM1, TNC, FAM3B, HLA-C, PTPRS, FRMD4B, EPHA4, HMSD, PHGR1, RUNDC3A, ID2, TMEM236, GTF2IRD2, CBLB, NIPAL3, MMP11, MOB3B, AKR1C4, GGACT, GARNL3, MEOX1, DIRAS1, SLC24A2, MMP24, GGT5, CAPS, ELOVL6, INSC, SLC16A2, CHADL, MED23, LHX9, SIRPG, GBP5, CD52, FCHO1, ABCG5, OPN4, HTR1D, GLI3, NPL, SERPINI1, CFAP74, ELAPOR2, PDGFRB, MYPN, GRIP1, SUN3, BMP4, ACE2, IGFBP3, OR9G4, PLCXD1, DCAF4L2, SYNE1, TP53AIP1, ATF5, SLAMF1, PRR20B, NQO2, SYPL2, DMBT1, AGAP2, TRIM36, NR3C2, KIF2B, TGM2, SLC35F5, RLN1, FBN2, PLPP4, IL2RB, GSTM3, NRP1, OSM, IFT140, GJB2, CHAC1, SLC3A1, TSPAN32, ATRX, SLC26A4, C1orf162, TMEM40, OLAH, PPIL6, DCLRE1C, NF1, CRNN, ARMS2, NUPR1, SVEP1, ZNF365, C11orf71, CGNL1, CH25H, PAX9, NPAS3, MYO1D, CD22, AIF1L, BBS5, GHRL, ST6GALNAC3, COBLL1, SRMS, AKR1B10, USP42, FBP1, DHX58, EDA, S100G, AMT, RETREG1, ADAM19, RASSF6, DNAH2, CAPZB, TNNC1, ASAP3, PKDREJ, MPP4, SLC44A3, TMEM217, PLEKHH3, KIAA1217, SCG5, RAB7B, DOK7, SLAMF8, DNHD1, TMEM44, OR4D6, MGAM, GSTM1, NRG1, BTN3A2, TMEM121B, DCLK1, ZBTB46, PRR5, LY6G5C, PLCXD2, NFATC2, WNT5A, FHAD1, SOST, RARA, ERN1, TERF1, RGS17, XAGE3, ENTREP1, CHN2, SCIN, STOX1, TGFBR3, RNF112, BANK1, SLC9B1, FILIP1, STH, A1CF, TAS1R3, GJC1, GIMAP2, SLCO2A1, APBA1, VNN2, KANK3, UTS2B, KIF21A, MAGIX, OVOL2, KIF6, RPS6KA6, TMEM45A, SLC34A1, STRN, CYP2J2, LEPR, RND3, ARHGAP4, HSPA5

Column: CTM2-13-e1335-s004.xlsx-GSE157284-Gene_symbol
Caption: Supporting information. Table S1 The DEGs were identified between groups of high and low expression of PD‐L1  Click here for additional data file
Genes (621): IRF4, RASL10B, JAK2, NR3C1, ATRX, PRRC2A, ZBTB33, C16orf54, PLEKHG5, ARPC2, SLAMF8, NUB1, ALDOA, ATP5PF, UCHL1, NADK, PIK3C2A, CEACAM6, EPSTI1, TFRC, MX2, INIP, PLEKHA2, GGT7, RABGAP1L, YWHAZ, RANBP1, COL7A1, RALA, H2BC5, PSMA4, PTPN22, APOC1, SNRNP70, TMCC1, CCL5, PWWP2B, KLHL5, SCARB2, PAPOLA, GBP5, TMEM63A, PSMC2, HSP90AB1, ROPN1B, GLCCI1, SLC20A1, THUMPD1, CD53, HAPSTR1, TEX10, PLEKHA3, EPC1, BCL2L11, ADD3, SELENOP, SRD5A1, POLR2G, ZDHHC21, RFC5, PRNP, RNF115, AP3S1, SAMD4B, POU2AF1, YPEL5, MYH10, FAM76A, IFT38, SRSF11, SMC1A, FHIP2A, CDKN2C, MALSU1, DDX60L, GLRX, DAD1, RAB27A, PRKCB, HNRNPA3, AHNAK, DENND4C, APLP2, USP48, GIPC1, ITGA8, RALBP1, SMCHD1, HERC5, SEL1L3, ATXN2L, SRSF7, OAS2, RAB28, ZNF316, SFT2D2, SLC6A6, ETS1, OAS1, SELENOH, PSMB4, ABO, TNPO1, CUL4B, MDFIC, METTL5, TSSK6, AURKA, ADCY7, RAPH1, ZNF205, USP10, CLNS1A, SKP1, IL2RB, NOLC1, PPHLN1, UNC5B, ATP5F1C, HSPG2, MED28, IKZF1, CCAR1, SAT1, SLA, TXNDC12, CHMP5, PTPRC, FBN1, GYG1, TRIM22, FGD2, CDK17, PCNP, MCUR1, ANP32E, LEF1, TMT1A, SEC23B, ENTPD4, SOD1, PPP1R15B, MAP1LC3B, SKAP2, CRABP2, NKG7, DENR, IKZF3, PHF20L1, SERBP1, HLA-A, RCAN3, LSM8, PLEK, PAX5, TCF7L2, PFKFB3, BIRC2, IFI44L, POLR2B, GGNBP2, SMAD2, TM9SF3, BOLA2, CORO1A, CETN3, CKS2, STAT1, DDX17, MS4A1, MRPL40, MPEG1, HP1BP3, GIMAP2, MAP3K1, RMP64, INHBC, PPIB, FOSB, LCP2, FASN, MAN1A1, COG3, DPT, IFITM1, SCPEP1, ROPN1, USP1, RNF213, SLC2A3, MED31, EIF5B, FAM20A, EFCAB14, STK17B, ATP2A2, RHOQ, MLPH, L1CAM, RIGI, DERL1, ZWILCH, HLA-G, IDS, KDM2B, PSMD6, MTMR12, IDO1, MYL9, NBPF8, EWSR1, KREMEN1, CALHM6, SEMA3F, RPL27, SP110, HLA-DOA, WIPF1, RHD, PEBP1, TNFSF13B, SEZ6L2, PRDM2, HMGB1, GPX3, LINS1, TMEM107, LUC7L3, GOLGA8A, TM2D1, SRSF4, IL2RG, PPIG, BAZ1A, UBQLN1, SECISBP2, SETD2, GFM1, HOXC10, CELF2, HMGB2, SPATA24, RNF144B, CREB1, TAP2, HLA-DQB1, LCOR, RBMS1, HSDL2, DICER1, SFPQ, ALOX5AP, CD48, APOL3, RICTOR, RBM6, CBX5, ARFGEF1, YTHDC1, TAP1, DENND6A, PPP6C, YME1L1, DPYSL2, ZC3H15, SAMHD1, SMARCA2, TM4SF1, RPN2, TLN1, NLRC5, SLC39A8, KPNB1, SLC25A29, ADAMTS10, HLA-DRA, MBNL1, SIK1, SNX6, LMNA, DCAF13, HERC6, IRX2, GBP2, COL4A5, SERPINB1, ZFC3H1, PGM2, APOL6, IFI16, TAGAP, LY96, MTHFSD, FADS2, MOB1A, SDCBP, RGS10, AHCTF1, CD58, PDGFRB, UBR3, GZMA, SAP30L, CEP57, SNX5, RCOR3, CLEC2D, RPS29, SF3A2, DST, IRF2BPL, BBOF1, DAP3, SLFN5, TTYH3, OAZ1, CEBPZ, TRIM8, TRAF1, HLA-B, KPNA2, UBE2B, MEX3C, KLF6, ERBB2, TMEM123, MRPL42, CD63, RAP1A, SCNN1A, TERF1, USP34, MEX3A, RAB7A, ZNF791, PSME3, P2RX5, TNFSF10, NEK7, YY1, ATL2, COG5, CREG1, ACAP2, FCER1G, CMPK2, BTN3A2, MTSS2, CXCL9, LYZ, RNF19B, CYP1B1, CCR5, C6orf62, DOCK8, GNPTAB, PRDX3, SLAMF7, CXCL10, HINT1, LCP1, BBX, PTAFR, CIBAR1, RASGRP1, ISCA1, DHCR24, VPS45, EID1, VAPA, ZC3H12D, H2AZ1, WAC, SP140, RAB11A, PPP6R3, SHFL, ATE1, CCR1, SEC11A, GNA11, CD47, ATP5MK, RNF114, NIBAN1, NTAN1, USP4, HMGN3, SPPL2A, MAST2, B2M, RDH10, EFHD1, KAT6A, SMARCA4, PRKD3, SYNE1, SCUBE3, PLAC8, DAPK1, ANXA7, TOMM5, C1QBP, PCGF5, SPTBN1, HMGN4, SAMD9L, CCL8, PBX1, C3, ARHGAP33, CASP1, ABI1, PSME1, HLA-C, EIF2AK2, CEPT1, CDIPT, ANXA1, SMC3, OSBPL8, SNRPA1, GLG1, SARAF, FAM3A, TTC19, YWHAB, CXCL11, ATP6AP2, NUP88, ZFAND6, SOCS3, ZBTB1, XPOT, ASAP1, PRDX6, TPM3, GRB7, ANKRD36, NCOA3, FBXO11, DTX3L, CPSF6, SMURF2, ELK3, PARP15, TRAF3IP3, BIRC3, IGSF6, PLXNB2, TAPBP, NCOR2, FCRL5, CSDE1, LAMP3, CDC42SE2, MPHOSPH8, PTPN2, SLC40A1, DCN, C1S, EIF1AX, TNRC18, GIMAP7, ANKRD44, JUN, G3BP1, SLC6A2, GTPBP8, IFI44, ZNF512B, EBAG9, CD164, SDAD1, SPRED3, TFAP2B, NIPBL, IL32, ESYT2, GBP1, GABRP, KCTD12, ZNF22, GOLT1B, CORO1C, CFLAR, CIMAP1B, PAG1, NDFIP1, ARIH1, CCT8, IL2RA, RUNX3, NSMCE4A, GLMP, VPS54, SH3GLB1, IRF1, RESF1, EIF4G2, SOD2, SSB, TMBIM4, ATXN1L, ELAVL3, GATAD2A, SERPINA1, AIM2, DNAJA1, UHMK1, MAPRE3, CFAP97, MT-CO1, XRN1, FAM107B, CYBB, ALOX5, HLA-F, PRR13, NDUFB2, CNOT9, NACC1, ZNF814, HAUS6, MMP11, FDCSP, GIMAP1, TRIM33, IGFBP5, TACSTD2, IFIT3, SHMT2, FCRL3, WTAP, PIAS1, CXCR4, GDI2, AP1G1, XAF1, AFG3L2, SP100, APOBEC3G, WDR11, SPART, ADAM9, REX1BD, UBE2N, ANP32B, ZFPM1, TMEM14C, ADGRF1, STK4, ARHGAP9, STAG2, TMC5, TASOR2, SLC16A7, PLPP5, TXNL1, SELL, ARF6, CIRBP, NAV2, UBE2G1, EDEM3, PGBD5, ANKRD12, MAPK1, HCLS1, HLA-DMA, N4BP1, PHIP, BARD1, MSN, HLA-DOB, ARPC5, KLHDC7B, OPTN, NBN, ITM2B, SRGN, CD44, C11orf58, HNRNPL, KLHL6, WARS1, RASSF3, RORA, KARS1, SUB1, ERAP1, NFKBIA, OSBPL9, ARAP2, ERBIN, NEMF, ANXA4, FKBP11, JAK3, EFR3A, CD84, DYNLT1, MIER1, THUMPD3, CTSC, IFIH1, PPTC7, ZNF518B, ASAH1, SUPT6H, ALDH2, STT3B, GNA13, JCHAIN, EZH1, ZMYND11, PSMC6, SAMD9, METTL14, TOP2B, FYB1

Column: CTM2-13-e1335-s004.xlsx-GSE107764-NAME
Caption: Supporting information. Table S1 The DEGs were identified between groups of high and low expression of PD‐L1  Click here for additional data file
Genes (1229): ARMC3, EFCAB11, ZNF267, RPH3AL, PBX1, CCDC169, ELK1, C1orf226, DPP10, DENND1A, LOXL2, SOAT1, SNX14, FBL, TGFBRAP1, CNBD1, NR4A3, PSMD11, ATP8A2, PDE4D, CDH17, BIN3, MAEA, TMEM87B, DNAH1, UBL3, EVA1C, MSRB1, USP46, POP1, SLC38A9, POLR1D, DAD1, ZAP70, HNRNPA0, BMPR2, ZBTB20, ZSWIM7, CASD1, DLG4, DCLK1, UBAP2L, CTSB, OSBPL5, CACTIN, FGF1, NMU, SRPK2, IGFBP5, ATPAF1, ADNP2, DGKH, DLC1, RRAGB, ETV6, ZNF365, NEK1, FXYD7, SNX18, DOCK2, PI4KA, RCHY1, RYK, AP3B1, MCPH1, MYO3A, CLCN4, TMEM168, C1orf21, BAHD1, WIZ, RERG, ZSWIM6, GABPB1, PTPN1, ALDH3B1, CEP162, LARGE1, VIPR2, MEGF11, NCAPH, KATNIP, TPH2, SNRPN, WWC3, STX8, ZNF660, PHACTR1, CD38, A2M, MECP2, SFMBT2, ANKRD11, WAC, SERINC5, ACAD11, KCNMB4, NEMP2, ECE2, PRR4, SIDT1, FUT9, SLC39A8, BCL2L11, PLEKHA7, DNAJC1, UACA, GPR63, TAFA1, CHKA, NOS1AP, CCDC38, ZNF367, PRDM8, NR1I3, AP1S2, CPSF6, DUSP22, SCAI, GATAD1, PSMD6, REPS2, EPS8, KIF5B, AP2A2, SYBU, PARP9, SCAPER, ANKIB1, CNKSR2, ADCY8, DHX29, AP4E1, TBK1, OLR1, BAZ2A, SEPSECS, TEX10, CPT1A, APBA2, TSHZ3, KCNAB2, GPR173, KCNN3, VCAN, TUT4, SLC20A1, P4HTM, ATOSA, CINP, GSPT2, EXOC2, BLVRB, SELENOK, CYTH4, RNF31, RNF180, PPAT, SATB2, GBE1, STEAP2, KCNC2, BICD1, PBX3, CLSTN2, FGD1, EXOSC7, CAMTA1, PLBD1, HACD4, WDFY1, CPD, MRPL23, SLC35E3, SMAD6, TRIM59, DLGAP1, CLIC2, UXS1, FAM120C, CDK6, TENM4, ATG12, CCND2, TRIM67, NUP107, TPCN2, FRMPD2, ADGRG7, FBXW11, RREB1, CDKL1, LMTK2, NIPAL2, ZFX, RFX4, RORA, KATNAL2, SLC35F5, CDK14, EVC2, HAUS7, LHFPL2, EFHC2, EGFR, QTGAL, NPC1, RBPJ, ZNF529, CDH23, PTEN, BLTP3B, ELL, SMIM12, NOP14, ALG5, EML6, PKN1, PNPLA7, DRC8, TARS2, RAI1, LUC7L2, AKAP8, MIEF2, CCDC157, CAPN9, TMBIM4, CFAP47, TRHR, ERICH5, ZC3HAV1, UBR3, PCDHGA1, KMT5B, KCNK3, MFSD6, ZC3H3, DHRS12, SLC25A51, DAP3, PRORP, WDR70, ZHX2, ZNF862, KANK1, COG6, FMN2, NUP210L, QSOX2, CRHBP, SIK2, STUM, MKX, RSBN1, ABL1, PRUNE1, SUPT20H, COL13A1, DDX3Y, MID1, TTL, VSTM2A, ABCB1, PARP15, CELF2, EGFL6, KRIT1, SLC12A6, DZIP1, DPP8, TLR8, NCK2, BCL11B, SPAG1, F8, IQSEC3, FAAH2, SLC20A2, NFKB1, FSTL4, DCAF1, DLG2, DEPTOR, MICU1, SIN3B, CRACR2A, MARK3, ERBIN, TTBK2, RAB39B, KCNG2, MANBA, BCOR, DDX31, COG3, CTNNA3, TASOR, MAD1L1, TAF4, LMX1A, CAPSL, CDC42BPB, LAMA5, LRRFIP1, KCNQ1, CCDC138, LSR, ELMO1, FAM135A, MCU, CPQ, TAFA5, FRS2, NPL, ERICH1, ADGRL1, FIP1L1, SIPA1L3, MTDH, SNX31, ZBTB34, ATL1, WNK2, RELT, SUSD4, KIRREL1, FAABTP, ACACA, PLD5, ACTA2, SORBS1, NDEL1, ANXA9, DHX58, GPC5, ARL9, EIF4H, BORCS5, PIGN, PTPRN2, DDX4, PSMB9, IQGAP2, CHRM3, NCBP2, TLCD4, LAPTM4B, MIPEP, BANK1, PTPN4, OSBPL8, PDIA3, POLR1B, COL19A1, SMC1A, KCNH1, CHD8, ARHGEF10, NINJ2, MAPKAP1, RAPGEF6, CDH13, SATB1, FN1, HERC2, TMEM67, TOP6BL, RNF6, KLF13, LYRM4, ANKFY1, DCUN1D4, DCHS1, RHOT1, CLASP1, NDUFS4, DUSP16, RUNX1T1, MAST4, NACC1, MUC5AC, ZFP42, HOPX, EIF1AX, SELENOO, KDM2A, EXT1, RGS7, TBX15, KCNQ3, DPY19L4, GABRG1, DCBLD2, FRY, WDR33, SLC26A7, CFAP299, ARHGEF3, ARHGAP12, ZNF438, HSD17B4, PAFAH1B1, CPNE3, NAV2, RUBCNL, PCNT, VASH2, SCRIB, SMAP2, OXR1, CBFA2T3, GEMIN8, TRAF3, CLEC9A, PIGY, RBM10, HSP90AB1, STK3, PDGFRA, UPF1, ANKHD1, RASAL2, AKAP11, NOTCH3, NEK6, KLF7, BARD1, STAT1, NAA50, PIGW, CLTRN, PXDC1, MEF2D, NTSR1, CPAMD8, CFAP69, CMC4, MMP16, ESYT2, TESMIN, RAD54B, RASGEF1B, SORCS1, RALYL, SEMA4D, USP48, ZDHHC17, TMEM108, ASTN1, SLCO4A1, HAUS3, MAST1, RIMS3, HLCS, MSH3, MYPN, HUWE1, MYO7A, PCSK2, RBM14, PANX1, FAM234B, KLRD1, ENOX1, SLC31A1, BARX2, RYR1, SDC2, MSN, INPP5A, TSGA10, SCLY, CARMIL1, CASQ1, TCP11, IKZF1, LRP12, DIXDC1, RPGR, DST, LMX1B, POLA1, UBR1, PRDM16, KIF17, HPS5, RPTOR, GAD2, SHC4, ARSB, SYNE2, MACF1, PHC1, PPFIA1, C20orf204, CTNNA1, RIBC1, TRIM14, RAB33B, TDRP, VOPP1, NKAIN3, AVEN, TET1, UTRN, MATN2, ARHGAP30, PEPD, PCBP2, IPO11, BRME1, PTPN22, TMCO4, SEC23B, CACNA1C, XK, ARHGEF26, TAPT1, C9orf78, GABBR2, RNF166, PRKCG, MDGA2, KIF26B, KCNG3, TCEA1, CDC7, EPN2, SLC35F3, RERE, TBX19, SNTG1, EPSTI1, DR1, RPS6KA3, PPP6R3, RABGGTA, NPAS2, CMSS1, F11R, SKIC3, PPL, SHROOM2, MAP2K5, OXSR1, BAIAP2, DAAM2, PROX1, SLC43A2, AXDND1, XKR9, RNMT, MED14, CYP4F11, RFTN1, STX1B, TP73, SGCB, MYO1D, RALGAPA1, RC3H2, LAMC2, STPG2, TAPBP, MIEF1, VRK2, FRAS1, LCP1, ADGRA1, HK1, AK7, SWT1, MARF1, CLEC2B, RGL1, RAB28, CHRNA7, GALNT12, PRDM15, CCNL1, DNAH14, MTSS2, AGAP2, SNRK, CEP57, SLC35A3, ATXN1, PCDHA1, MYRF, GPRC5A, FRMD4A, ARHGAP21, NCBP1, RASGEF1A, TBC1D2, OTUD7B, PSMD8, SMAD3, ESPNL, CIB1, MOCS2, CCDC122, DUT, CLN6, ATCAY, IL17D, RBL2, MTMR6, MYH6, CKM, RSU1, JMY, MYOM2, RFXAP, CMC1, GALNT14, PI4K2B, STEAP1, VWA8, AATF, ROBO2, C2orf42, GAPVD1, FGD3, TMOD3, GSDMA, CLEC2D, RNLS, GRAMD2A, OTC, ARL5C, GNAL, SLC9A7, DPYS, ARSK, COPZ2, CSNK1D, NPAS3, AKAP9, CSMD1, COL5A1, ZNF18, LRCH3, CARD10, FER1L6, MAPKBP1, LATS2, ADGRG2, RAPGEF5, RAP1B, NDRG1, DEAF1, ARHGAP33, RBM33, SLC44A1, CACNA1A, CD58, LRP5, SLC46A3, MYO15A, TCIRG1, TICRR, NBEA, EED, ELAPOR2, STK4, MSRB3, ASAP1, TSPAN4, ZNF512B, PARP8, PPP3CA, FGF12, LPAR5, BICC1, GALNT9, MGST1, PCDHB16, NPRL3, PIP5K1A, PPA2, WDR1, DAB2IP, MOBP, CERT1, OIP5, RALBP1, GABPB2, MCM2, RCSD1, TMEM131, RELCH, WDFY2, AP2A1, ZNF420, MFSD8, RASA3, CSNK1G3, ALDH3A2, CTNND2, HS1BP3, NTN1, XPO7, YY1AP1, ENPP2, SCFD2, MTG1, PRELID3A, MVB12B, ZNF277, TUFT1, DIP2C, MAMDC2, LRP2, RAD50, CORO2A, LTN1, ESRP1, NFYC, SLF1, JADE3, FOXP1, BIK, ANKS6, TRIO, GXYLT1, C2orf76, CNTLN, WDR20, TECR, SPATA18, CTBP1, PSMD13, FAM135B, VPS26A, SVIL, RAD17, COL6A2, ZDHHC3, CASK, SLC9B1, PAICS, LRRIQ3, ACOXL, MTUS1, RFX1, SLC30A8, PDK3, PCDH17, CENPE, AGAP1, ZNF490, TMEM45A, GNG7, ZNF512, ISL1, NME7, HIF1A, UBA3, CRADD, COL14A1, NLGN4X, SAMD12, FMN1, NEURL3, FNDC3A, SLC9B2, ZNF608, CHST3, SPART, GNPNAT1, DCAF8, MITF, DNM3, WNK3, CCDC82, MYOC, GALNT18, TRIP12, FAM193A, WARS1, FAM204A, ABR, PPEF1, HDAC4, ZNF451, SLC29A3, CMTM7, DLEU7, STEAP3, TOP2B, AKNA, ASH1L, PCGF3, PRPF39, NMNAT2, DIMT1, UBA6, SMG6, HS3ST1, NEURL1B, CLCA4, SPPL2A, NTN4, GIT2, GRIK3, DENND6A, MYO18A, OR2L13, HRH2, ARL15, MYH7, NOX4, NTM, RAB3C, CNOT2, C14orf93, LHFPL6, CNOT12, PTMA, MICU2, RBM48, TSPAN9, NDFIP2, OLFML2B, CNNM4, ANGPT1, IFFO2, TRRAP, PPIL4, ADD1, JMJD1C, CXCL6, ADH5, MMS22L, PORCN, NFATC1, HOXC4, ZNF85, FSHR, IKZF3, MRPS31, ATG5, MED15, PPP1R13L, BIVM, LAMA2, ETF1, RGS3, CFLAR, TNR, PHF8, TNFSF11, EPS15L1, TAOK3, UNC5D, IQSEC2, SBF1, FAM151B, ZCCHC4, DTWD2, RAB7A, TCEA2, RASGRP1, PALLD, COX7B2, SHANK2, SEMA6D, PHYHIPL, GON4L, RBFOX2, ATAD2B, RNF2, SLAMF1, PCDH15, TOMM40L, FLAD1, DNAJC11, DMRT1, RAB9A, CSMD3, COL26A1, XRCC6, VIRMA, PAX8, STOX1, TAFA2, GYG2, ERC1, SH3BGRL2, MSI2, CLEC12B, NOX5, SARS2, KLHL15, FAS, FAM78B, RUBCN, VSTM2B, SPIN4, CLBA1, ZNF333, KDM5D, PLAAT3, AFF2, FOXP4, TPO, GRHL2, TANGO2, CLASP2, CPA6, PPP2R5C, WIPF2, DGKB, BRD1, CEBPG, DHRS2, TBCD, CADM2, PAX9, ANXA6, PNPLA1, HDAC8, SLC43A1, CEP135, TOLLIP, ZNF782, FBXL13, CHSY3, BAZ1A, IFT88, KDM7A, DNAJC25, SESN3, STIM1, ATN1, FHL2, BICDL1, SP100, IL5RA, WDFY4, RGS12, YTHDC1, CACNA2D4, PRLR, HHAT, SPEF2, TBC1D9, FUCA2, ANKS1A, IGF2, BMP2K, GRID2, EFCAB5, GNPTAB, MIMS1, IL1RAPL1, HERC4, RGS22, HBP1, EPB41L5, SETD1B, IWS1, SH3RF3, HOMER1, TMPRSS12, GALNTL6, EGFLAM, LRRC69, HACD3, IPPK, DGKD, APP, SLC67A2, LRBA, THAP9, CHLSN, ZC3H8, NBEAL1, MYO9B, GBA3, CCDC93, PTCH1, SCML2, PHTF1, RAB21, NPTX2, BHMT2, UNC50, CRTC3, FASTKD4, CFAP221, CPLX1, ANO2, LSP1, ARHGAP6, MED1, HMGA2, A1CF, RXRB, FBLN7, TSPAN5, APBB1, SPRY4, LANCL2, KDM6A, ADARB2, SLC25A13, CLN5, TAOK1, RBMS3, FOXJ2, TBL1X, USP9X, PAM, BMI1, PTPRM, NCOR1, CLOCK, RNF149, CORO1C, C12orf56, FANCB, SHROOM4, ZNF286A, BBX, MTUS2, ZNF507, ZBTB46, MAP3K1, AOPEP, NFASC, VANGL1, AGAP3, RMDN3, AFF3, ABI2, GRAMD2B, NUP155, OCA2, SPACA6, TMLHE, PNKD, MTSS1, SYTL5, LAMC1, MPRIP, FBXL5, CDC14B, INVS, FMO5, NR6A1, MACROD2, CAPN8, PTPDC1, UBE2F, CACNA1H, SCUBE1, GRPEL2, ITGA6, CCDC178, SLCO2A1, BMPER, ERP44, ABO, ZC3H6, ADAMTS5, USP45, RIMS2, GABRA2, SKIDA1, GRAMD1A, PSD3, SMTNL2, CSPG4, CHST8, SETD1A, DIPK2B, FAM174A, MTOR, S100A13, UNC5A, GNL3L, DHX15, ENC1, EPHA7, SYPL1, SMAD9, EEIG2, GTF2IRD1, CNIH4, PLCB1, ERI1, ROCK1, ASTN2, SCML1, ST6GALNAC3, CA10, ARVCF, DMD, VPS13B, SLIT3, ZNF430, FGF3, PARD3, MREG, N4BP2L1, PSMG1, NR1H4, S100A7, B3GALNT2, SYNRG, BIN1, SHC2, HS3ST3A1, ATG2B, BMP6, STYK1, MCTP1, SMG5, MACROD1, FLT1, NEK5, TMEM135, CNTN5, MGST3, BAG2, MORN1, GABRB1, FSTL5, TBC1D7, MLC1, GFOD1, RNF220, LHX2, GATAD2B, PLA2G4A, SYT9, YAF2, MMP15, HIVEP1, CCT6A, UBE2D3, DLGAP2, MIER1, PLPP4, RGSL1, KLF3, NECAB1, PRKG1, SYN3, CHIC2, GPR137C, SELENOT, POU3F2, SARM1, SLC25A24, PALD1, LPCAT3, RWDD3, FES, GARRE1, SSBP2, SLC35A5, HMCN1, DNHD1, MLLT6, LIMK2, LEMD2, INTS8, NXN, ITGAX, RIDA, PI4KB, GLI3, SEZ6L, PAPPA2, LRP6, TMED5, ZNF382, NCS1, ERCC6L2, ZBTB25, RGS20, POC5, CACNA1E, TXNDC5, INPP5K, OPHN1, RXRG, DHRS1, FUNDC2, OR8U8, NOA1, NUP98, SIRT2, XKR6, ELL2, ROBO1, ZFP14, ATP1A4, PLD3, DYNC2I1, NELL1, MEF2C, RPRD2, MBLAC2, ANXA13, NCLN, ADORA3, GXYLT2, TBC1D4, RALGPS1, CACNG6, ORMDL3, KIF13A, SEMA4A, LRIG1, C11orf21, GGNBP2, NAP1L1, LNX2, SLC39A9, BPHL, RCBTB2, NCALD, ZC3H4, SPRED1
